Source: Rummagene, which extracts columns of genes from supplementary tables. Genes are given as human symbols even where the study used another organism, and not in the table's order.

Genes (38): RHD, RNF182, OLFM4, CLEC12A, TUBB2A, VNN1, KRT73, JCHAIN, MS4A3, UTS2, MYL9, CEACAM8, OAS3, ITGA2B, CLEC12B, RSAD2, GYPA, ARG1, TMTC1, TMEM176A, LILRA3, HP, ALOX15, SVBP, IFI44L, ITGB3, IFIT1B, C4BPA, ELAPOR1, SIGLEC14, CRISP3, CLEC4C, MMP8, HLA-DQB1, LCN2, TARP, RNASE3, IFI44
Column: pone.0227193.s001.docx-0-Gene_SYMBOL
Caption: controls at 10–18 weeks of gestation (FDR < 0.05, Fig 1, Table A in **S1 File**)  Replicated gene signatures of common genes with differential expression between sPTB and Vitamin D status and their literature curation (N = 43, Table A), Gene Ontology (GO) enrichment analysis of the replicated gene signatures that were mapped to the protein-protein interaction network, i.e., sPTB module (N = 36, Table B), and GO enrichment analysis of the Largest Connected Component (LCC) of sPTB module (N = 20, Table C).(DOCX)  Click here for additional data file

Paper: PMC6988958
